Paper: PMC4179766
Source: Rummagene, which extracts columns of genes from supplementary tables. Genes are given as human symbols even where the study used another organism, and not in the table's order.

Column: fncel-08-00264.nxml--Blockade
Caption: Table **1**  Inhibitors of chemokines/receptors and their role in arboviral encephalitis pathogenesisReceptor antagonistsCCR2CCR5CXCR3CXCR3 & CCR2CXCR4AntibodiesCXCL10CCL2
Genes (6): CXCR4 CCR2 CCR5 CCL2 CXCR3 CXCL10
